Paper: PMC3616917
Gene lists read by software from the paper's tables and supplementary files (Rummagene). Names were converted to human gene symbols, whatever the organism studied; row order is not kept.

Column: 1471-2350-14-39.nxml--Unnamed_2
Caption: 47 loci in 46 genes showed significant decreases in methylation in these samples (Table **3**)  DNA methylation level of CpGs in genes between BA-atopy and non atopyGene nameMAP3K5RSAD2TIPARPICF45EIF3S6TACSTD2CDH1C11orf47B3GALT1PKHD1LOC63928AKR1C4LRTM1KRTAP17-1CASP1MGC33407ZNF454GPR22C4orf6FLJ42486PDGFCIL1R1REG1AUGT1A1PDE4DPSMD5ATG7C1orf65WDR49UCNFLJ46363KALRNNR1H4KRTAP10-8SPATA16IL1F5CRYMSUMO3RAG2MMP13CLDN18HOXA4CATSPER3KERAUROSGPR31MN1SLC6A2HOXA5THSD4GNB5PSCD4
Genes (47): AKR1C4, ATG7, B3GALT1, CASP1, CATSPER3, CCDC185, CDH1, CLDN18, CRYM, CYTH4, DNHD1, EIF3E, GNB5, GPR22, GPR31, HOXA4, HOXA5, IL1R1, IL36RN, KALRN, KERA, KRTAP10-8, KRTAP17-1, LRTM1, MAP3K5, MMP13, MN1, NR1H4, PDE4D, PDGFC, PKHD1, PSMD5, RAG2, REG1A, RSAD2, SLC6A2, SPATA16, SUMO3, TACSTD2, THG1L, THSD4, TIPARP, UCN, UGT1A1, UROS, WDR49, ZNF454

Column: 1471-2350-14-39-S1.xls-Suppme_Table_3-Table_S3_DNA_methylation_level_of_commonly_used_housekeeping_genes
Caption: substance, hormone metabolic process, and growth factor receptor binding (Table 4 and Additional file **1**)  Additional file 1: Table S1Gene ontology analysis of genes with different methylation states according to atopic status among BA groups. Table S2. Gene pathway analysis of gnens with different methylation states according to aoptic status among BA (Pathway Express:KEGG). Table S3. DNA methylation level of commonly used housekeeping genes  Click here for file
Genes (13): ACTB, ALDOA, B2M, GAPDH, GUSB, LDHA, PFKP, PGAM1, PPIA, RACK1, RPLP0, TUBA4A, VIM
